Paper: PMC9706707 (part 10 of 20)
Source: Rummagene, which extracts columns of genes from supplementary tables. Genes are given as human symbols even where the study used another organism, and not in the table's order.

Column: mmc8.xlsx-Chicken-Unnamed_5
Genes (1000): ANKFY1 JMJD1C GAB1 ROS1 CEP78 SRPRA PDGFA ASB18 ASIC5 RAB23 G2E3 CEBPZ NKX1-2 TPX2 LXN ESYT2 FMNL2 RCOR3 SEMA3A LCP2 TFAP2C BMPR1B DOK2 LPGAT1 NPLOC4 F2RL2 TM9SF3 C6orf120 VPS37D NDUFS5 HAUS2 CAB39L TTC19 NRXN3 STRN3 SOBP BACH2 NAV1 PTHLH GLRX5 GIP ENPP3 TLE3 RECK KCNQ4 TYK2 SYT11 FH TXNRD2 PRKAG2 MCAM KDM1A PRDX4 MYB CREM NET1 RARA AP1M1 SNAPC5 NIPA1 TRMT5 SUPV3L1 JADE1 LMOD2 NAA20 B3GNT2 TM4SF4 PTCD3 GBE1 FGF5 DHRS7B WDR31 CCDC172 PAX6 KANK1 VPS35 SAMSN1 LRRFIP2 NRBF2 SLC17A6 CWC27 LMCD1 OSBP CTR9 NECTIN4 UTRN VPS51 ATL2 CSE1L GALR1 MAP3K8 TMEM168 UPB1 NUP93 TTI1 SARS1 CYP26B1 WDR77 FERD3L XRN2 ENGASE POLG2 CAVIN1 TRIP11 NMBR CFAP70 TMEFF2 HMG20A CHST15 BROX TOP2A COMMD4 CDC45 BCLAF1 TC2N MAP3K5 TCF7L2 SRFBP1 SLC16A6 ARMH3 PPTC7 AEBP2 MT-ND1 DDX46 CDKL5 MB21D2 MINAR2 TBX5 SIRAL1 ERO1B HPCA RAB8B GLDN LRBA EIF4H SAR1B AKAP1 DRC11 STAB1 MXRA8 ITGA4 ARHGAP26 LRRC43 EIF2AK4 AURKAIP1 CDK1 NRGN SEC22B SH3TC1 C6 LONRF3 FAM204A MARCKSL1 CSF1 SDF2 KDSR STX12 GABRA5 ZNF385B DGKI NR2C2 PIRT EXOC6 SYNJ2 SYNDIG1L HNF1B LYPLA2 INTS15 IKBIP UPF2 SCN2B FAM81B NOP58 PTPRJ POU1F1 ST8SIA2 APOOL ITGAV DIS3L BTBD2 CNOT8 UBLCP1 CCNT1 CERCAM PRKCI TIAL1 TMEM184C CALCR ARIH2 S1PR4 TMEM70 SGMS2 HTR1F USP34 TMEM17 PPIL6 C1QL2 PECAM1 TM9SF2 PKNOX1 RIPOR1 LACTBL1 ALG3 ZNF644 S100A1 WASHC5 UFL1 GALNT1 DMBX1 OTX2 NPR2 TBC1D15 CHRND ARFGEF1 RGS7BP CRMP1 VPS41 CCDC167 TBC1D7 FEZF1 LDLRAD4 LNPEP PRKD3 DDX55 PARP1 PLK4 SGK1 SLC20A1 NOL10 EIF4E1B FRMD6 NOL8 FBXO5 GDAP1 LRRC18 LPO KIF18A AP2S1 NECAP2 SCNN1A CCDC149 SHISA4 CRYZL1 RBM18 MDFIC2 CARS1 MYF5 SPTAN1 SLC25A3 FETUB ENSA SH2D5 CDH11 RPRD1B LRRN1 RUNX3 SLC37A2 DENND4A NDNF DNAJC24 HOXC11 GYG1 MRPL47 CLPS MKLN1 COQ10B NAPB COL5A1 TBX22 HOXC4 SLC46A1 CPD FGFR1OP2 MCTS1 NSFL1C ZCCHC7 GRIK2 MID1IP1 WIPF2 SLC30A7 INHBA BRIP1 SUCLG1 SNTN TTC8 TRIM24 BIN1 ATP2C1 CD164 PARK7 TRPT1 LTN1 GJB1 HAND1 IPO9 SNRNP35 RHOU RNF169 OXNAD1 WWC2 CAMSAP2 WDR48 USP31 COQ10A SECISBP2L PUM3 SPG11 PICK1 NDFIP1 HCRTR1 CEP55 VWA2 TGFB2 TRAPPC8 PHTF2 RFX5 EXOC1L MBNL1 PACSIN3 MRPL27 WDR70 ANXA6 NEK5 ATP6V0B ZNF395 SNX13 MLLT11 TRHR CEP85 SLC35A1 TAF8 APAF1 ASAH1 RAB12 PPP1R27 ATP6V1A SERPINH1 STK40 PAK5 ATG16L1 EVL RAB20 MIX23 APC P3H2 F13A1 DLX5 ST8SIA4 KIFC3 C3orf38 LRIT1 ZRANB1 TTC28 CLGN MGST3 FRMD3 ANKH PPP6R3 TRAPPC11 PTPRZ1 YTHDF1 HOXB13 ITSN1 ZDHHC8 ZBTB48 MAGI3 SERPIND1 SETDB2 YPEL4 SPG21 NPSR1 MTM1 QARS1 LDB1 TATDN3 ARFGAP2 FAIM2 PLOD2 CREB3L2 PDE5A NPVF DCUN1D5 VPS26A NDFIP2 ARNT UBE3D PKN2 IREB2 TYRP1 HDDC3 PPM1K MMADHC PPP3CB ZNF319 ZDHHC21 RIOK3 WNT8A NTHL1 SCFD1 IKZF1 PPWD1 TRAPPC9 TRMT10C VIRMA CHRM5 FAM222B TM2D1 FBXO21 ANKRD49 RTRAF FGD6 ROBO2 ALKBH4 USP15 LRRC49 TMX3 SLC15A4 KLB GPATCH11 MYBPC3 LRCH3 INO80D NOL7 ITGB7 FANCL PMVK LMBRD2 SYT4 RBKS TRMT61A ACAN BARHL2 DLGAP4 SCEL ZNF652 USP14 RALA ARMH1 PRPF40A SYTL4 IGF2BP1 MVK USP40 PRR5L DPYSL3 RAB3GAP2 RUVBL1 DSG2 REEP4 ZFAND4 RASSF10 HDC USP7 ALG5 TRMT1L MTREX CASP8AP2 SLC29A4 CLINT1 CENPI DPH1 ORAI1 FURIN ABI2 TBC1D19 NOL4L STXBP3 ASAP2 CDC37 B3GNT5 SEC22C PSKH1 GRXCR1 TELO2 MTA2 TAB1 SERPINE2 TXN NDUFA6 PDK2 GOLM2 KHDRBS2 EXOSC1 ENPEP ZNF518A MEIS2 SCAMP1 CCDC6 ZSWIM3 TKFC ZBTB25 WSCD1 SNX2 ALX3 TMEM9B GADD45G LRPAP1 MSMO1 TMEM259 RIOX1 ZBTB7A PEPD SMAP2 ORC1 PTGS2 PPP2R5C PEX13 SLC20A2 TMEM97 CYBB PDS5B LIMA1 IVNS1ABP SSBP1 FAM219B HBEGF SLC27A6 CAB39 B4GALT2 NBR1 NEURL1B METTL4 MAL2 AGL LGI2 EDN2 ARHGAP31 NEK4 NAPEPLD GSTK1 GSC NIPSNAP1 BAHD1 MED16 PRADC1 IMMP1L KATNB1 HOXD8 PEF1 WIPI2 SYNRG EIPR1 PGGHG PARD6B PSMA3 XIAP PDE1B DNAH10 RPN2 FSCN2 LMLN PDK1 TGFBRAP1 PMPCA KLHDC2 DOCK2 TCAIM STAG2 NOCT PDE6D PCYT2 GDAP2 DESI2 VPS13C HMBOX1 ASH2L CZIB LRR1 CUL5 EOGT DCT RMND1 RAD17 POC1B RAB3GAP1 CLXN ANAPC4 NCKAP1 PRKAR1B PIK3C3 EBF2 PPP4R1 VCPIP1 ABHD13 SMPD4 FES CREBL2 CHMP2B GNPNAT1 PLAGL2 NDC1 CD180 GUCA2B AGBL5 PCBP4 SRF CTPS2 DNM2 SAP30BP RGR PROCR SKAP2 POMGNT1 PHF2 PBRM1 POSTN HIF3A CNRIP1 IDH3A BANP FOXG1 FLOT1 ATG2B FOXK2 COPB1 FAM167A SMPDL3A ARFRP1 ESF1 ELMOD1 INTS12 CDC23 AQP2 RTF2 MED13 TSN NUDT13 GLI3 SUPT6H CYTL1 MOCOS RYK TBCCD1 RSBN1 SLC4A2 GRM7 GPATCH3 ACER3 PPP1R12A ESCO1 PTPRA ALG11 EEFSEC DCBLD1 ARPC3 CALB2 CDC40 ELMOD2 FXR1 SLC35F4 DPCD RPAP3 SBDS KDM4B HDDC2 ZNF76 MARS2 KCNQ3 GAR1 RXYLT1 OSR1 DDX42 BAG4 LSG1 SLC17A9 BMS1 CHMP2A TLE5 SACS PHEX KCTD4 EBF4 ADSS1 MYT1 ABCB7 ARL13B FBXO4 SIX1 DNAJC17 RND2 CDC20B PPP1R10 MYG1 SEPTIN7 MFAP5 HAPSTR1 PPP1R3D SLC7A11 DECR1 MAP3K21 YIPF4 KANSL3 ACP5 LARP6 PRUNE1 ANKRD17 TLE1 MYSM1 ATP6V1B2 PIAS2 SEC63 TXNDC16 KAT2A DPH6 SMARCA2 GRB14 DPM2 SCRT1 EPC1 ULK1 MAPDA WNK1 SPNS2 PTK2B RANBP1 AQR FAM53B BOLA1 COP1 LCA5L SLC39A9 EML3 CASD1 SHKBP1 SOX14 RRN3 LRRC47 PMP22 RTF1 CSNK1D ACAP1 ZC3H7B OTULINL TMEM114 GNAT2 IKZF5 ZNF804A CPB1 SYNDIG1 YARS1 SLC25A13 GPAT4 TBC1D1 EVX2 RABEP1 ATP6V0A1 KPNA4 HECTD1 DUS1L HYAL3 BCAP31 GFPT2 METTL22 MAD2L1 RALB SEMA4C PPP2R3C KIFAP3 TBPL1 MYLK SERTAD4 ALDH5A1 RASSF8 PSMB1 CAPN6 SPAST NR1D1 TPM1 RAB7A YLPM1 ERBB2 L3HYPDH CAMKMT PCSK5 HTRA1 RNF145 ATOSA QSER1 DCTN5 PPP2R2A GFPT1 TRAPPC12 TRPC5 KLHL35 MCEE EVX1 PTGES HOXC10 FOXA2 GAS2L3 ZNF513 IQCH TMEM209 GALNT11 PRIMPOL HSPA13 TRUB1 ADAMTSL2 USP21 RASAL2 HS3ST5 L3MBTL3 SMAD5 ESPL1 ZNF536 SHQ1 MEF2C PAX5 UQCRQ PRR5 IL22RA1 PPIL2 CNOT11 TBC1D8 ATG14 USP8 GPAM CWF19L2 NEUROD4 TTLL12 ERCC4 TTC7A ASB3 MTMR4 ZBTB40 GCC1 ANKS1A HOXC12 DBT AKTIP ACSL5 WNT11 ABL1 FN3KRP GTF3C3 ECPAS SCAF8 CALHM1 AP2A2 FBXO30 TXLNA VPS37A CHRNA1 SIRT1 PCNA AMIGO1 HSPBAP1 MIPOL1 KIF27 SCN10A TIGD5 CASP7 RUSC2 PSEN1 UGGT2 ROGDI PIN4 MARVELD3 LHX5 GNB1 WDR43 TMTC4 PM20D2 KLHL32 RAB1A ERAL1 SLC15A5 TYR CSDE1 MYDGF DIPK1B ARL3 AOAH POLR3A NCAPG CASP3 TTLL4 PI4K2B TOP2B MLXIPL ACTN4 SPP1 SLC18A2 MOCS3 DOK5 LRIT2 POLR3K DARS1 NOS1 NSUN4 YRDC U2AF2 INTS6 SORCS1 MOB3C CLDN18 HMGCS2 IL1RAP PADI2 ANKRD39 SERINC3 USP43 CENPK CNR2 GPR107 RUVBL2 F9 STOML2 IQGAP3 NARS1 KIAA1143 PLP1 DAD1 KATNA1 MICU3 EIF3A IFNE DDX17 CLPTM1L RNF128 FIRRM AMFR NEDD9 LASP1 HCN2 TPPP2 RABGAP1 FIG4 SLC45A3 FTCD C1QTNF2 TMPRSS15 CDC73 SSR3 ATG12 LONRF1 ATG7 EDEM1 EXOC8 DRAP1 SLC38A9 PTPRQ DENND2D SS18 MRPS25 AFAP1L1 CACNA2D1 RNF111 PSMD4 TRIP13 TRAPPC13 ADGRG5 CSF3R CPNE8 C1orf52 ASIC1 METRNL NFE2L1 MEOX2 DIPK2B NKX2-5 ANXA11 FMNL3 RTCA NOC2L TSPAN18 OSTM1 ABHD3 CORO1C FBXO3 ARFGAP3 NDUFS2 BMPR1A MATN4 DOCK8 EIF3E WDHD1 NFIC ATP2B1 THAP1 GSE1 PNPO HYCC1 DYNC1I2 NSUN7 COQ8A HNRNPLL USP1 RAD51C USP2 NCOA2 MYOZ1 PRPF4 NUDCD3 CLEC16A PAN3 ECHDC3 SERPINC1 CDK9 TLX3

Column: mmc8.xlsx-Chicken-Unnamed_6
Genes (999): DHRS3 ERBIN VPS50 JPT2 GRAMD1C TIPARP CEBPZ GLYCTK GPX3 GPR26 HJV CNIH4 ZDHHC18 HAPLN4 TRPC4 ZRANB1 PHC1 SNCB POLR2C KLHL40 NRP2 TMEM114 FBXO48 TSTD2 ITGB7 SCRT1 KCNK12 MYO5C SLC39A13 RAD51B TFAM SPO11 PIGK IREB2 CYB561A3 CCDC6 VSX1 ACBD3 DTWD2 PPP1R12A SMYD1 FEZ1 CPNE8 LARP1B AUP1 ZNF319 MSN ABHD6 ADAT1 C3orf18 PDCD4 VAMP7 PLEKHA3 RHCG WASL USP4 PTPA MAP7D1 IDE CKAP4 CARS1 IL16 PDC KCNK10 CHFR B3GAT2 SEMA3E HACD1 TFAP2D CD47 RMI1 POP5 RPF1 MOGS GRB14 SLC35E1 MYL9 CIB1 METTL3 LGI2 INTS11 AATF MED16 HOXC10 KGD4 ADGRD1 RER1 SFXN2 SPINK4 ZYX ITGB2 KLHL38 ASB18 SEPTIN7 RHOU FHOD3 NCOA2 SLC26A3 CREM METAP2 PHF3 RCBTB1 SLC8A2 ST3GAL5 TMEM33 HARS2 POLR3A MLLT11 LSMEM1 CTDSPL2 MRPS23 ZFYVE26 DCTN4 GINM1 UTP4 KRR1 EXOC1L MT-CO3 PEX12 SLC27A1 ZFYVE1 GPR139 PLP1 PARP16 CARMIL1 ENTPD3 GAPDH TMEM220 BMP4 TNRC6A CLVS1 TRIM50 FILIP1 GPR153 TEPSIN DNM2 CCS BRIP1 MIF4GD ZNF827 ATP6V0A1 IPMK CAB39 RAB7B NPNT NLN CTNNBL1 SLC7A14 NAGLU SLC39A8 ARSG SF3A3 USP30 SLC7A9 DAPP1 PPP1CB BNIP3 PTN YJU2B AQR FBXO11 PPP1R3C TBCK RPIA CACUL1 SLC4A5 OXR1 SLC7A5 PORCN ADORA2B CSPG5 SYT7 MRPL50 ILF2 B4GALNT3 AQP8 ACSL4 OLFML2B SLC46A1 ALG14 CNTLN SLC5A6 LAMA3 SNX33 YLPM1 MGRN1 HSD17B7 MRPL3 EDRF1 SLITRK3 MTF1 DPYS TMEM184C USP14 CSRP3 RGP1 AGAP1 AFAP1 RAB5A MAPRE2 L2HGDH ALG3 NAA40 COL13A1 THPO SEZ6 RUNX1T1 DNM1 CACNG3 ATP2A2 CAPN1 VSNL1 SFPQ MSANTD4 TFRC BTBD2 CPLX4 DBX1 GCN1 TYR KLHL5 SPTLC1 AXIN2 ASPN APOA4 NR5A1 MOCOS GNAT2 CACNA2D2 SPPL3 TAAR2 CADM3 TEX9 CISD2 IPO5 NKX2-1 CHPF OSCP1 GNAT3 RGS17 RUBCN GSPT1 SLC12A2 GOSR1 RGS4 KLF15 BPIFB6 CHCHD1 ADAM11 SNX13 UBR2 MRPL39 MME NPVF THNSL2 ZMAT4 GLA PRMT7 TOM1L1 YTHDC1 ARMC9 CLMN C8A SLC38A6 ITPR1 NR1H4 SERPINE3 ANKRD52 REN FAM171A1 FBXO3 CALB2 SHC3 CFAP69 FBXL12 FHL5 SYNCRIP SYF2 MATN4 FERD3L MYO1F OPRK1 LIG1 NIPA1 UBL7 HOXC11 PCMT1 TAF4 INVS KCNE3 TFIP11 ZFYVE19 CDS1 TRMT11 SNRNP35 OXTR UAP1 UBFD1 CNOT10 LPAR3 PDZD11 RAB40C ALS2 ACBD6 PRCP OLFM2 ACTR5 DYM MMP28 RMC1 NAB1 SDF4 MST1R PDIA3 ACTR8 PLEKHA5 CCDC18 SRP68 MAN1C1 INTS12 ZNHIT3 JDP2 PRR14L PREX1 POLR2H CYTH3 FSTL5 BRAP TRIM24 SGCE GPATCH11 PTPN2 PTH NSL1 ARHGEF28 CTBS PPCDC PNLDC1 DOCK8 KPNA6 COMMD3 GOLGA3 CLEC16A SNUPN SART3 VTA1 JAK1 CEP128 LY96 RNPEP MBOAT2 NAGPA LRRC15 RNF111 ANAPC4 COL8A1 NR4A3 NR0B1 MYLK ANGPTL2 ASB8 CDHR2 TRIP11 TTI2 HDAC10 CANT1 NAPG MED23 HOXB9 FBN1 WNT3A SNW1 HAND2 NR2C2AP ZFP36L1 NAP1L4 FCRLB FZD7 ISLR WWC1 KLHL20 ASZ1 PSMD13 GCM2 GRIFIN RHOBTB1 STAM2 VAT1 SLC25A17 HSPH1 MLLT1 SYT13 TAB3 MERTK SUGP1 PXN PEX1 RMND5A TMCO6 NKD1 TRIM41 TAB1 FARP1 HNF4A ATG2B ACER2 BCAS3 PEX14 DEK PARP1 ANKRD10 PLPPR1 WNT9A VGLL2 FOXRED1 SFXN4 TIAL1 MFAP2 SCAF4 ATOSB DNER NUP210 CNTN5 FOXP1 GMEB1 CHRM2 GABRA1 SLC25A15 SOBP CA6 AXIN1 CDH5 ADGRL3 PANK4 DNAH10 DDB1 NOL8 MC2R SGSM2 RABEP1 NRAP NPTXR KPNA3 SLC35F1 NMBR DNAJB5 CIAO2B CNOT4 TATDN3 IQGAP2 SCAF8 WDR1 NOL11 NUP43 PIGV GPR158 VPS41 MT-ND5 KCNK3 CLEC1A PROM2 TCEA3 SBNO2 HS3ST1 FAF2 EXOSC10 MYOCD OAZ1 CLASP2 GTF2H1 LMBR1 G6PC1 CCR6 PSPH CHURC1 SELENOT PSD2 METAP1D VTI1A PSMC5 AP1S3 ATG5 UBA3 NDFIP2 SHOC1 ALKBH5 SEC63 TTYH3 NCAPD2 FAM43A GJA10 TNS2 MEPE NARS2 FMN1 PLCE1 USH1G QSER1 CASD1 GDF5 HK1 PPFIA4 SEC22B CCDC88C KIFC3 WFS1 SGCA CSF3R RGR PDE7B CYBA TYSND1 FSTL1 GRID1 TIMP2 LRP2 CORIN DIMT1 NCF4 ST18 ARMH3 ARCN1 LTN1 CHRDL2 CANX SLC6A11 RUNX1 TRIT1 PSMD6 CSDE1 FEZF1 MAFF TRNT1 SLC12A1 COPB1 FAM161B GLMN TMEM38B IARS1 DCDC2 INIP MEGF11 CASR KLHL21 SLC25A28 SPATA16 EPHA8 RSRP1 TUBGCP3 PRPF4 KIF27 TUBD1 DCAF12 DLG1 NEK9 CNP TASL CD40 SUPT6H FBLN1 MIPOL1 COX4I1 SH3PXD2B XRN2 COQ2 KBTBD13 PDS5A LHX5 NEO1 EOGT SYAP1 TMEM170B KIF2A ALG11 SLC37A1 IMMP1L BIN2 CARTPT MRTFA PIAS3 CRISPLD1 FAAP100 BOC STEAP3 SLC66A1 ASB10 TMEM72 PLCL2 ACOT12 KLHL17 PDP1 OPN4 MAP3K9 AP4E1 HSD17B4 TKFC DRC11 PPARG CBLN2 GRXCR1 ERRFI1 COPS5 WDR35 TBC1D23 ALKBH4 MELTF SPG21 SIVA1 HNRNPU SUSD6 OPN5 P3H4 AP5S1 ZDHHC22 BARHL1 YDJC SEMA6D MT-CO1 WDFY2 GSN NDRG4 SLC39A12 TPP1 TXLNB MYO9B SLC38A4 JCAD SLC6A6 LHX3 MED30 PPP1R9B NMUR2 UQCC1 ALG5 HTR7 ATP2C1 ARX WFIKKN1 ACLY KAT2A PHTF1 PRELP CC2D1B MT-CO2 CDH2 TMEM183A KY YEATS2 CHRDL1 SLC49A3 GPS1 MTR ENPP7 SEMA3F UHMK1 CFAP100 ARID2 SMOX OARD1 ATE1 DDC NTSR1 GCDH SNRNP25 C1orf52 SAMD4B TMOD3 GABRA6 ZDHHC16 PPRC1 DIRAS2 CDC42BPA CUL4B NPAS3 TRAPPC12 MGST3 ARAP3 SLC8A3 DENND6A P4HA3 CDC37 CFAP77 ACTN4 TMF1 CLK4 WDR31 ST8SIA2 FRK TNFSF15 ACOX2 SAXO1 CDH7 SHCBP1 NAV1 SRPK2 LHPP ING3 RNF41 DNAI3 RCC1 ALKBH2 TRAPPC3L MAGI1 BAMBI CRAT CHRND TMX3 PSMD4 SPATA7 CDKN1B COL5A2 KIAA1549L KLHDC4 NAV3 PTPN21 SYT17 IQCH CDH4 YBEY EMP2 CYB5D2 KLF11 VAX1 SP5 MKS1 SYDE1 STRADB USP19 PSMF1 MGLL HERC1 IL17B RGS7BP CFAP65 ELF2 EIF4G1 PLCH2 ALDOB CASP8AP2 VSTM2A UBTF DOK5 RD3L EREG SLC24A3 REEP4 PSMA4 NPSR1 LRIG2 RLF GLI3 ATP6V0D1 SLC38A3 PGK1 CALR URI1 AKAP12 THRA TMTC1 LZTS1 FAR2 PTDSS1 NOX3 PIM1 LIG4 MANEAL SMYD4 PTER GOLM1 SUPV3L1 LMAN2 PTPRD RBKS MARCHF4 FSD1L ISL1 SF3A1 VPS13D HPCA FLOT2 PLA2G12B GPT2 ERAP1 SLC25A33 DPP6 CLTC MAP1A DAG1 STAG2 B4GALT7 PAX1 PLEKHG5 ZUP1 PNMT GFOD1 TANC2 CASC3 BDNF SLC30A2 REV3L ZBTB26 LZIC GPC5 ZBTB43 B3GALT2 ARHGAP10 SEMA4B PLEKHD1 POLR3E RNF123 ACP5 APTX IKZF5 CEP170 DLG5 EHF CAND1 LSS COL1A2 AKAP10 TIMM10 FRRS1 MIB1 MMS22L TRAPPC11 DMTN TNN TRMT1L PCDHAC2 FAM78B IFNK ANKRD61 B4GALT4 PIGB AMER1 ITFG1 KATNB1 SLC2A13 IRX5 AK7 LSM14A IGFBP7 TNIP1 ME1 ERCC3 TIPE3 MSTN SZRD1 RFX6 HMGCLL1 BARHL2 KIF9 OSTN LMAN1 TEF GCM1 AGBL5 RAPGEF2 PPM1G APLP2 NPTN NAB2 OSBPL6 PKNOX1 DOK2 JCHAIN EXOSC3 DYNC1I2 DPP9 ARHGEF11 SPRTN FREM2 MTRF1 SGSM1 UGGT1 C5orf15 DENND2A CRYBA2 ISM1 MYD88 F9 ELOVL4 HPGDS UBAP2L CER1 CCDC172 KCNMB1 CPSF2 IMP4 MIMS2 SPRY2 WNT8B ACBD7 KLHL1 RASSF2 TRIM9 UBR5 PGAP1 CAVIN4 COMMD4 LPO MINAR2 DHX15 MMACHC ANKRD28 TMEM26 MKLN1 DIP2B ADCY5 WASHC5 SLC17A6 NLGN3 YIPF3 INTS3 RLIM HELZ TKT G6PC3 C2CD5 SNX21 SH3RF2 OGDHL LRRTM3 RPGRIP1L TRHDE CDH18 FAM234A CCK MGA NCDN PPWD1 ARHGAP5 PEF1 TMEM240 WEE2 GALNT7 KDM1A TRMT5 TPI1 TMEM214 AP1G1 EMX1 GRIA2 SPATA6 NTNG1 GMEB2 PDE1A ACADSB DDX51 PRKAA2 IGFBP1 CTR9 ESYT1 SOX8 PI4KA GTF2H3 PCOLCE ORC3 MACC1 FN1 CHDH NOL6 GOLGA1 GTPBP8 GCC1 ANXA10 GPR83 GTF2E2 NBAS WDFY3 CNOT11 PCF11 TRIM45 LRIT1 P4HB SMYD5 CYP7A1 SNTN CMTM4 GSDME GJD2 RNF44 KCNK16 ENDOV SLC6A17 DDX20 DLG3 GATB LIX1 TXLNA PLCG2 RBP3 TINAG RNASE10 SPATA18 COLEC12 ARL6 INHBA OTOP1

Column: mmc8.xlsx-Chicken-Unnamed_7
Genes (999): CCNE2 FBXO8 UBN2 SEC23IP DLG3 BAHD1 CCNL2 FOXJ1 BRCA1 F2RL3 EXD1 SPATA4 KIAA1143 INTS15 NDE1 GNB1 KDELR2 SGTA DDX42 LONRF1 STAM2 ARMC1 EPCAM VSIG4 SLC16A8 SORBS1 TMF1 MYBBP1A CAMSAP2 TTC29 MAN2A2 TM2D2 HS3ST5 JDP2 ADORA2B KIF5A ZNF652 DNAAF1 SEC31A MAP7D1 MYOZ2 RET RANBP3L SLC38A10 ANKRD34B DNAAF9 ASAP2 CRABP2 ARHGAP22 NRF1 MID2 GSC RCC1 PYM1 DLX1 EBF3 EPHX4 CASP7 NDUFA6 TNFAIP6 SNW1 STRN3 F9 MRPS27 EIF3L RAB23 DNAJB9 PFKFB3 FGB MMADHC AP2A2 SLC16A2 FH SCN4A ANO1 BTBD6 PGD SQLE SUOX DOCK7 NKX2-2 ATP6V1C1 MECOM TULP1 FAM135A RAPGEF1 TIPARP METRNL PPP1R27 FN3KRP AHCTF1 MYO1E AKTIP ZC3H12A L3HYPDH GPR87 IQGAP3 FMN1 LGALS3 FAM120A ZFAND3 RAD1 BTBD1 TSLIG2 EPB41L3 TAB2 KIDINS220 FAM13B SLC23A1 SLC5A5 PPP1R1C ACSL3 YLPM1 SERPINC1 TOGARAM1 PRIM2 NMUR1 EXTL2 DLX3 MYF6 NSFL1C ABHD13 SCAMP5 LRRC10B SLC35F4 FBLN1 DOLPP1 ADCK1 CXCR4 ADSS1 C12orf43 PAX2 METTL5 F8 KCNK3 SUMF1 ELP3 KL GALNT6 SOST KRT20 CD2AP HHATL UQCC1 HCN2 AGFG1 GLOD5 CAMSAP1 EGR3 PPIF NHERF1 MNT HPCAL1 TCIM ABCB9 USP3 VIM AGK COMP GPR119 ZBTB26 LMX1A TRMT5 ADCY5 CRHBP RFX2 NPR3 PRKAG2 CTSZ MPPED2 MMAA MAP2 CDH23 TMEM108 FRA10AC1 SGSM1 NMT2 CYTIP RAB8B TUB TIMM21 OPCML SYDE2 PKP2 FBXO15 FAM43B NDEL1 PPP1R16B SMC3 GALT ERN1 RPL11 EPB42 COASY TGDS SACS ADCYAP1R1 IBTK BEND3 DIS3L CA8 FZD4 KANSL1 PCSK4 RAB11FIP2 PLPBP PLPPR1 GOSR1 TRPC3 MERTK PTP4A2 NUP62 MVD TRPC7 ATP6V0D1 STK38L PCYOX1 NAPB HECW1 TNS2 LDLRAD4 CALD1 CDH18 NANS IFT56 SIX1 LSM10 EP300 TBC1D9 FAR2 LCK GPC5 INO80 PDE7B SPTLC1 SLC11A1 NOL6 WNT8B IGSF3 ADAMTS12 CENATAC SLC49A4 AQP4 FBLN7 ELF3 ATP8B2 CCR4 NPRL3 SYDE1 DECR1 YES1 ACKR5 CCNYL1 ILDR2 TM4SF4 GDPD5 CYSLTR1 KCTD9 FAM163B GJA8 CEP120 MTMR6 HIF1AN INPP5F APLP2 SCNN1G IDNK PSMD1 GPI MAPK1 URI1 HNF1B AUP1 ZNF319 CLCN1 SPATA17 MGST3 CTSS SERPINF1 GFAP DGKG SORT1 FKBP6 CD40 MRPL19 MMP24 GGA1 NPFFR1 IFT25 KPNA3 GHR RC3H1 MDH1B CREG2 STRAP IGF2BP1 CTDP1 AGO1 KIF2C PLEKHD1 DIPK2A NSG1 HACE1 HTR2B MSX1 RHOV QPCT MYO5A WDR59 IKBKB LAG3 TMC5 AKR1A1 HIPK1 BTBD3 MC4R ABHD12 LUM EFL1 SLC38A7 CCDC171 IKZF2 FBXL18 PIAS4 VAT1 KIFAP3 DAP3 MREG PDE3B TBXAS1 CHST15 MFSD2A USP4 PRKCI ELOVL5 RUBCNL HACD3 DBX2 CHST11 FDX1 KIZ TRIP13 UBALD2 HSPA9 RD3L LRRC1 SCFD1 SGCA EME2 PLTP IQGAP2 DHCR7 PRICKLE1 MRRF GLI1 CEP43 STAMBPL1 SLC9A1 PDE1B SYT7 RAI14 DLL4 NKX2-5 CRX PRKCD CIP2A CDH20 NFATC1 GSTCD LRRC8D SRSF3 SMARCD2 CIDEC FAM184B NOL11 SLIT2 DDX46 VPS35L LRMDA GFRAL YTHDF2 G6PC2 SOX14 ARSJ STN1 TFCP2 DPYSL5 UTP23 WNK1 ITGA1 RSAD2 PROS1 ILF3 WDR35 NOL8 STARD4 KCNQ4 NEK3 AGMAT ARHGEF39 LZTFL1 CDHR2 MLF2 BIN3 GPATCH3 NPS MT-ND4 PI4K2B PDIA3 RASA2 CAPN8 OAF SLC25A3 GPHN GPD2 RAMP3 REL MTA2 SEPTIN9 NPY2R INTS12 YWHAB MCU CEMIP C1orf216 POU3F4 POLDIP3 ISM1 FITM2 BCL11B OGN FANCL LGI3 EFNB1 ADA LGI2 SLC2A2 EGR2 PAX9 MTMR14 PLSCR5 YOD1 LANCL1 SPO11 COL12A1 APOA4 ATP13A3 CSE1L VCPIP1 ACTR3 ADH5 MIDN RNF128 MSI1 ITGA3 LATS1 SHISAL2A DRC11 TMEM268 MAST4 ZBTB33 HES1 C1QL4 PRSS23 PARG RNF121 MYOZ3 RIBC2 LRRK1 EIF4B POLR2D ZNF346 MICU1 DUSP29 PCNX1 SRPX COL5A2 ATOSB NRBP2 CHRNA1 ATP8A2 PI4KA TAX1BP1 SNAPC4 KLHL20 RPL3L CDKN3 CNTN1 SLC6A7 AGTPBP1 CAMKV ZCCHC7 CDK2AP2 SCG2 C6orf120 PLCXD3 ALPL GPSM2 MUSK TRA2B CDADC1 EIF1B GAR1 ARHGAP24 PCBP4 WWOX RCC1L CEP250 NCLN AIDA PPP1R42 ARFRP1 IDUA MST1 RACGAP1 DPH7 TMEM120A UBASH3B EP400 NARF FER1L6 KHK ANKRD10 MFAP5 LMAN2 MAMDC2 PCNA LYPLAL1 KIAA1217 CBX8 ALB GNB4 UNC5A ANKS4B AGR2 QARS1 SNCA LYRM7 AXIN2 PSPH LUC7L3 IVD FRMD7 LOXL4 HNRNPLL SACK1G ARL6IP5 VWC2L MPV17 LARP1 SNX9 PTX3 SDCBP2 FGGY TCEANC2 ACSL4 DRC1 BCL9L GORASP1 DOP1A ANKRD40 RIN2 HSD17B4 CNPPD1 ZBTB8A IFT20 CKAP2 GRXCR2 DLD TXNIP NOTUM ZDHHC5 THNSL1 CARS2 MATN3 SLC31A1 GSPT1 UBAP2L LMNB2 CBX4 APMAP NPLOC4 SCN2A NAGA NAT10 MBIP FOXJ2 TOP2A RAP2C MASP1 MYO1A MSANTD1 COG2 CYP26B1 MRC2 OVCH2 LXN SMCO3 P4HTM TPGS2 TAT PSPC1 FUBP3 BSX USP22 NDUFS1 MAP3K8 PPP1R3B ARMC8 KDR DOCK9 FAM217B NARS1 PRDM10 CGA SYNDIG1L ATP2A2 GHITM FRRS1 ENPP3 CLASP2 SNTB2 ARR3 FER EREG CLCN6 NUP205 LIN52 OLFML3 SH2D5 TGM6 CCT7 PDCL GMEB1 MAT1A CYP2U1 NOLC1 ATG3 SESN2 MORN3 CSK GAB1 SACK1H SMARCA5 ADAMTS20 DEPDC1 OSBPL2 B3GNT7 FRMD4B ZDHHC6 MYD88 DDX25 CLSPN FABP6 PACSIN2 RTTN DNA2 PKD2L2 APOOL GTF3C1 SLC66A1 SEC61A1 TASP1 MOCS3 DPEP1 BMP15 GNB3 CISH QSER1 AZIN1 PIK3C2G LRFN5 OPTC ACSL1 DRAM2 HOXC4 GDF6 B3GNT9 STAT2 SERAC1 RYR2 MTMR11 MLLT10 RAB11FIP3 FLNB CLTC RTN4 CACUL1 RLIG1 ATF1 SSBP1 CRAT ITSN1 NAB1 AP1M1 EDA DHX40 ANGPTL4 PLPP4 DDX52 ARHGAP18 NR2E1 PPP2R3C IL9 AKT2 TAB3 GATAD2B OARD1 PDGFB SESTD1 SOCS3 TFAP2D NLRC5 HSDL2 TRAF5 DBT LRRTM4 WBP2 STXBP5L TMED3 ZC3H12B XKR9 LASP1 VRK1 ACO1 ZZEF1 FBXO21 SBDS RBPMS RGMA PRKD3 UBXN10 CLRN2 ARID3C DYM ORC5 LIMD1 DOK2 PPFIA2 SNED1 TTLL1 UTRN KLHL15 ITPA RAVER2 SEC14L1 USP31 FADS1 HELT NMBR FAM180A MPP2 CLK1 UBE4B OPN5 MED24 HDC DNAI1 CRYAB LCA5L ARL15 APRT APOBEC2 SLC26A11 TMC2 COL1A2 ATCAY NEK4 RGN RNF141 RGP1 HIF1A LYPLA2 ASZ1 GCG FABP2 TOM1 DLX5 RDX NHSL3 EPS15 G2E3 ACAT1 CEBPZ CAV2 IL36R SLCO2B1 CRYBB1 RHO AMPD2 RGS8 DMP1 PIK3CG FOXM1 KDM4B EEPD1 PTPRJ ASH1L KRT80 ZBTB47 ZNF326 LRRK2 KCNIP4 SLC25A13 SLC9B2 TRAF7 OTP MRPS25 COQ4 IL19 NHERF4 MINAR2 GALNS ARFGAP3 SKAP2 GMEB2 CNOT8 DLST UBAC2 ZFP36L1 PDP1 FLRT3 BDNF NLN SGMS1 SPEF2 NDNF C2CD4C GALNT7 ISOC1 SAV1 KRTCAP3 HTR4 HARS2 SLC27A4 ARCN1 LMO7 SLC22A15 ETV5 SCN3B GRPR MTFR1L ZMAT4 ANKRD17 CHRNA9 FSTL5 LIN54 PGK1 THAP1 TBC1D7 HSP90B1 SIGMAR1 RHAG FAP S1PR4 TASL TCF7L2 KLHL14 VGLL3 USP7 OXSM SCNN1B LMAN1 PRDM11 ATF2 SLC25A25 FPGS CLDN3 RBP2 CDCA3 RAB40B GATA4 RABL3 NUMB PLEK ADAMTS7 MYOZ1 DRC7 ZPLD1 TBX3 CTDSPL WWC1 UPB1 GRIK1 ALG11 GDF10 RNF207 EPHA4 CA10 DRD3 SLC16A13 TCN2 PHB2 ADGRG2 SMYD1 MRPL37 DDX1 BMPER TPPP2 WASHC5 ENGASE SLC25A42 GUCY2C SECISBP2L SMARCC2 RCC2 ATP2B1 ATXN7L1 ARL14EP COQ8A PVALB RAP1GAP2 OMG NAA15 PPM1G CFAP77 FTCD EPHA1 MYH7B FUT8 MAP3K13 RNF103 ALG2 PRSS35 HEPHL1 EDC3 ATXN7L3 SMC4 KCNIP1 VTI1A NECAP2 CEP44 NEDD9 SLC4A10 ATP6V0B LPCAT1 OMA1 OVOL2 KCTD10 GPR50 C8A NRG2 LAMA4 SSR2 VTA1 CLINT1 KDM3A POLDIP2 GRIN2C WDFY2 CDC42BPB FASTKD2 ABCG4 SAAL1 HMGCLL1 CTSB CYP26A1 FAM149B1 LRRC58 TMEM144 UST APBA2 LTN1 SP4 FKBP1B POP4 ME3 OPTN KDF1 SCAF4 PRCP WDR18 XPOT UACA LAMB1 TTC7B GGH CNOT6 GPAM EXOSC8 ARV1 TST OXNAD1 PLK3 SLC25A1 DMRT1 KCNA10 AEBP2 AQP11 DLX6 PPRC1 DPP9 TNFSF11 NRROS TTC14 NVL USP8 CCNO HERC1

Column: mmc8.xlsx-Chicken-Unnamed_8
Genes (1000): GABRG1 TMOD3 PRKD3 PPP1R10 SIK3 EAF1 CREG1 NCDN RIOX1 PPP2R5C POLDIP3 UCHL5 MEAK7 RTF1 HMCN1 DDX52 BBX MCRIP1 CCS DYNC2LI1 PLEKHH2 MAD2L1 DESI1 SPATA18 NR4A2 NFIA ARFGAP3 RUVBL1 ARMC1 ATG101 MACC1 GLI1 DOK6 SMIM19 IL7 TMEM128 MIIP SNX33 TMEM184C FAM117A MED23 ALCAM URI1 MED12 SYNCRIP TK1 HOXD13 PAQR8 CEL PDK3 RAB33A UBA3 SCFD2 ST3GAL2 NAV1 TMEM62 LBR WDR37 MASP1 GORASP2 ZFAND3 VPS41 GPATCH11 TGFB1 BBOF1 CHN1 USP38 ZC3H18 PRRX1 AEBP2 ATL2 ETV3 KLHL5 DERL1 METTL18 SLC38A7 SLC9A5 ACOX2 SLC44A1 CGA AQR HACD3 MTR PDE1A LIMD1 SETD3 OPCML ITGB7 PPP1R37 S1PR2 PCOLCE DLD IKZF4 PPP4R1 TAB1 ALDH1L2 CYP2U1 CASC3 MARCHF8 ERP44 PCNA DDX20 GCM1 INPP5K DDX55 HTR1F ADAMTS15 ADCYAP1R1 DNMT1 SAV1 SLC9A1 FZD7 DLEC1 ELOVL6 TTPAL TEF RASL11A MAPK8 ALOX5AP FRS2 PRKAR2A NSMCE2 SIGMAR1 LNPK ZBTB41 DLGAP4 EIF3E STOX2 GPR155 HP1BP3 MBOAT1 SLC39A6 NEK4 PRPSAP1 STIL CSMD1 AGFG1 VSX1 SRF TSLIG3A MED13L FNDC5 HAPLN4 SOX9 PTPDC1 ACTA2 SOSTDC1 ASCC2 ECT2 PPIP5K2 CDC23 HEYL GPR183 AKTIP CNOT10 SLC5A7 UFL1 TUBGCP2 SLC38A4 WDR35 TMEM242 TALDO1 DHX30 COCH CRELD2 TCF3 MCTP1 PDE10A SIL1 PCMT1 KLHL27 BTBD7 ARMC2 SSBP4 LAS1L YAP1 DBT PARP16 ANGPT1 DYRK3 ATG5 OSBPL2 TAX1BP1 TMEM204 NAV2 SMPD3 PARPBP FLOT1 UBAC1 SUV39H1 RBM22 LEMD2 PIK3R1 MSRB3 PSAT1 LEPR ROGDI DAGLB PDK1 SPNS3 TEPSIN TRPC4AP PI15 CLINT1 PHF21A DRAM1 MYOCD OSBPL8 TMEM50B ETV4 NSFL1C CCDC91 SLC25A1 VANGL2 TTC3 TBPL1 LNX1 DCUN1D5 PSMD4 DDX5 IVNS1ABP TBC1D15 PGP KPNB1 STRIP2 MANBA IBTK ABI2 LZTS1 RPAP2 ALKBH5 GLE1 CHRNA3 DIRAS2 SOX8 IFNAR1 NAALADL2 STAMBPL1 GOT1 GOSR1 NADK2 PEX1 RND1 ZBTB1 LY86 DHX40 ARHGEF11 IDUA SMNDC1 PDK2 R3HDML NALF2 TTC17 TIPRL RICTOR LHX3 PLXND1 SNRNP48 OSBPL11 ELOVL2 CEP89 AP1M1 ZC3H7A RAB7A CNPPD1 ONECUT1 SLC36A1 STK32B PLD1 PLEKHA7 XPR1 PLPBP PEPD HAUS2 RGS19 CCNT1 GLRX5 EMILIN3 ING2 RPP25L NRBF2 MAP3K1 LYN DOP1B SEZ6 NLGN3 ALX3 ARHGDIB EDA CAPN15 SLC38A10 JADE2 PNMT ZBTB26 WNT5B BDH2 CASP3 SRFBP1 SLC35B3 TRIM67 USH1G GMEB2 BAG2 ACTR8 ICE2 UTP15 ACTR3 SPINK6 TAF8 CLDN3 MAP7D1 TRIM8 WDR31 TRMT1L NECTIN1 BTBD10 CHST15 EHD2 FKBP5 PTK2B MMUT C1orf216 MYDGF UGGT2 FBXO33 KCNK5 CDK2 REPS1 ATG16L1 GPATCH4 SLC6A12 TNNI1 MCEE SH2D3C UBTD1 REEP3 BOC NRARP SNX13 MINDY3 RPS6KB2 MTO1 KCNK10 CTTN RAB5A AKR1A1 TXNDC11 TFAM TXN ORC3 CCNL1 TLX3 COMMD3 ANPEP KCTD6 SRP19 FBXL4 DICER1 SETD5 CHCHD5 SLC2A9 STARD4 TMEM14A LRRK2 SCRG1 EPHA4 TCF21 KPNA6 GPR26 ATG7 PHAX EXOSC7 KDM5A SLC16A4 AARS2 SIRT3 MSH3 SLC30A7 DYNLT3 NR2C1 ZDHHC6 PTDSS1 GPATCH3 USP15 METAP1 NUP210 NOL11 AXIN1 PLD6 STRADB EPCAM CPNE2 WDR7 UBE3A NIPA2 PTN CCDC88A CPT2 GUCY1A2 DCT MPC2 CYB5A TBC1D5 CDC27 SEZ6L DENND2B FRA10AC1 TBC1D7 DMRTA2 IL16 HPS3 EGFR RPS6KA3 GTF2E2 ZDHHC21 PRKAG2 WNT2B DPF1 LXN PHF24 MADD TDG HMBOX1 NID1 ETNPPL MID1IP1 SNX22 PACC1 SMG1 RYK CACNG1 SSR2 PRKDC NAPEPLD MAP7 GULP1 PATL1 YRDC ATR XRN1 GNB3 C2CD5 CWC27 CLASP1 PIK3R5 FARSA MTHFD1 SPAST TXNDC16 SNED1 PGAP3 NARS2 POC1B CCNG2 MTMR7 MICU1 WDR18 RRBP1 VCL ADAMTS10 SLC26A2 CHMP2B MAD2L2 DCTN2 NCOA1 RAP1GAP SMARCD1 SLC17A5 KIFAP3 SEPSECS SLC8A2 ACVR2B MAP3K8 SEMA6A GMPPA ITGA8 TMEM183A DAPK1 AP3B1 LZIC DNAJB13 FUBP3 SLC16A6 ARRDC4 LRRC8D STOML2 ERLIN2 TH INSIG1 NOA1 CREB3L1 PROSER1 SHQ1 SRP68 TRIM23 RNF139 SCAP BCAP31 TSHR DRAP1 TCP1 CCNL2 TSPAN4 UBXN2A MRPS23 ACVR1B IPO13 SLC30A5 GAN PI4K2B NEK8 ACSL4 LIMD2 FKBP9 GARS1 SLC35B1 PYGB MT-CYB ANKRD13A NUP155 PDZD11 PUM3 TRAPPC11 IGF2R NAF1 DPH5 MTMR6 FUT8 USP5 NRDC YOD1 CCDC149 GLRX3 SPRY1 C5orf15 SCYL2 CFAP77 SLC37A2 EIF4H CIP2A RAB17 PRDM4 YTHDC2 TIE1 HELQ TOP3A ZFP36L1 ATF6 PSME3 TPGS1 RNF44 L3MBTL3 NCBP1 CLCC1 MFAP2 FBXL12 ADAMTS4 RUNX3 MAP2 SOCS5 TASOR FHIP1A PMPCA ELP3 ZNF609 HDAC3 RCAN3 PCID2 ZNF346 VPS54 FASTKD3 SIRT1 PAPPA2 SPATS2L RELCH FBXO21 MXD1 SANBR POR RANGAP1 SRMS GCC1 GKN2 MMADHC VPS11 PANK4 N4BP1 CCDC186 MMP28 ZNF687 THOC7 AMPD2 BLTP3B MALSU1 CTBS RNF216 TBX4 TTLL4 UBE2O FAM120A MRE11 DLX6 FMN1 BMPR1A PDIA4 TCF7L2 LMNB1 HIPK1 IGF1 STIM1 CTNS RAB20 ITCH LSG1 SASH1 ZFYVE19 VWF C19orf44 RCAN2 SMC6 CARS1 PPM1G PRDM6 NAP1L4 STIM2 TMEM39B ATOSA ABHD13 RNF166 TWSG1 UMPS CLK3 SMARCD2 MRPL24 TMEM114 ZWILCH RIOX2 SREBF2 ACER3 BICRAL IRF4 NOL8 VCPIP1 RGS7BP ITGB1 B4GALT3 ZBTB38 LETM1 SLC34A1 PNPO TM9SF3 SGIP1 PLEKHM1 SAMM50 MDH1 IL19 SWAP70 PSME4 CLDN14 CX3CR1 GYG1 MAP3K5 MKLN1 FZD6 RAB14 NOLC1 ABCB9 MYLK DDX42 BSPRY PRRC1 IPO7 CAB39 DCPS HTT KANSL3 FMR1 IFNGR2 SCARB1 KBTBD12 ABCF3 RBPJL SF3A3 FEZ1 DDX6 RAPGEF4 AGPAT5 UNC5A STK11 ERO1B FYN LAT2 IDH3B CHCHD1 MIER2 AKAP12 FSTL1 FOXK1 PLIN2 EXOC1 HCN2 INSYN2B TMX3 MARS1 FAM81B NDUFS4 GIP ACAN RAD9A ANO10 KCNH7 ARMC8 CYB5D2 MCOLN1 PTGFRN C17orf75 MBOAT2 INPP4B CDK17 SNRNP40 PACSIN2 PPARGC1A SLC4A3 RABEP1 CHFR RRP15 TRAF5 CMSS1 SUSD6 NAPB ARL6 CUX2 GTPBP1 SAXO1 DEPDC1B TBL1XR1 SYAP1 MGAT5 EIF2S1 GINM1 EEFSEC TBC1D2B TAF6L TDP1 AQP11 PLK4 PPARD IAH1 SLC5A10 MRPL39 BRAP KCNJ6 PLS1 CALCRL NIPA1 BIN1 NAA10 ARMH3 KLF5 TBCK COPS3 PIAS4 GPC3 NGLY1 STMN2 DNAJB9 TADA2A SGTA C7orf57 ATP13A1 EXD2 RAB29 TXNRD2 TTC14 AP1G1 RAC1 ADCK1 POLR3K GUF1 FTCD PDCD11 GALNS IMPG1 RHOT1 TRNT1 CCR9 PGLYRP2 IRF7 SPOPL UBE3C PRKAB1 SYDE1 LIPC VPS72 MAPDA DLX2 NCOA5 POU4F3 FGFR1OP2 POLR3A NEDD9 CSF1R KRR1 RPS6KL1 XPO4 SMCHD1 VASH1 MOCS1 ECHDC3 TAPT1 KCNH2 EFR3A HAND2 IPO11 PDGFB TRPM7 PPP1R13B SRSF4 ATP13A3 TTC21B MRPL27 STK4 METTL21A MPST NSUN7 GFOD2 WDR70 CCDC28A ZPR1 PLEKHO1 HMOX2 DIPK1A GPR107 SELENOI ODR4 RNF6 FBXO15 HMGXB3 CTPS2 TM7SF3 PAX5 KLHL2 STRN TOPBP1 GALK1 GLYR1 BATF3 IFT88 FAM3C FAM217B KDM2B FAM161B SUGT1 CFAP418 TANGO6 CYTH3 XPOT PLCG1 KDM8 MAN2A1 FA2H PRIM2 VTA1 ENSA MMACHC ROCK2 SFXN2 TLE3 KIAA0319L YWHAH NHSL1 ADRA1B TTC33 NECAP2 NCALD NRIP3 GFM1 MPPED2 IFT74 OR51E2 SLC27A4 COQ2 TBCCD1 PXN PRDM2 WIF1 KATNA1 MRPL51 MYL9 BRPF1 SNX14 ACP5 TGFBI UXS1 PPP3CB CHRM5 IRX3 TPMT RAB33B NECTIN3 COG4 MYF5 OTUD7B BROX SF3A1 ROMO1 PEX14 ANKFY1 MAPK8IP2 PMP22 DPH7 TRAPPC3 GSTZ1 CREBRF GID8 DNAJC22 LEMD3 CD164 DARS2 LAMP1 DDX23 RB1CC1 ENTREP2 LASP1 SPP1 IFT52 CCT7 SLC25A16 BFAR EXOC5 SMAP2 SIRAL1 INPPL1 AAMP VPS37A RXRG CNOT2 ADCY1 DMTN RNF141 INO80C SCFD1 ATF2 SLC22A15 PRPF40A GOLGA3 CLPX USP46 LHX6 ELP1 ABCE1 NRROS MIB1 BTBD6 TSLIG2 PRPF8 MYC GHR NR2C2 LRCH1 CSE1L SLC16A13 RPAP3 TMEM116 TRMT10C ZNF777 CCDC148 RTF2 ADAMTS1 ZHX2 CCDC93 ST8SIA6 SESTD1 MICU3 DENND6A SYT11 CACYBP ANKRD13D SRM SMG7 CPT1A GEMIN6 USP33 PIKFYVE EPHB2 ISYNA1 RPS6KC1 CYTIP SPSB4 MSANTD2 PEX6 AP2S1 TGDS BCL9L ARID5A CABP7 EED SDR42E1 FHIP2A GEM
